Paper: PMC6367716 (part 20 of 23)
Gene lists read by software from the paper's tables and supplementary files (Rummagene). Names were converted to human gene symbols, whatever the organism studied; row order is not kept.

Column: NIHMS1516330-supplement-8.xlsx-TvP_-_channel-Unnamed_0
Caption: anatomic sites, utilizing differential gene expression analysis (Figure 5; Experimental Procedures; Tables S5 and **S6**)
Genes (1934): AACS, AAK1, ABCA1, ABCF1, ABHD17B, ABHD3, ABRACL, ACAA2, ACADVL, ACAP3, ACAT2, ACP1, ACSL3, ACTB, ACTG1, ACTN4, ACVR1B, ACYP1, ADAM15, ADAMTS1, ADAMTS4, ADAR, ADGRF4, ADK, ADM, ADRB2, ADSS2, AEBP2, AFDN, AFF1, AFTPH, AGPAT2, AHDC1, AHNAK, AHNAK2, AIDA, AIG1, AIMP1, AJUBA, AK4, AKAP1, AKAP13, AKIRIN2, AKR1C1, AKR1C2, AKR1C3, ALDH1A1, ALDH3A2, ALDOA, ALG14, ALG3, ALKBH5, AMD1, ANAPC10, ANGPTL4, ANK3, ANKH, ANKHD1, ANKLE2, ANKRD10, ANKRD12, ANKRD22, ANKRD9, ANO1, ANP32B, ANP32E, ANXA1, ANXA11, ANXA2, ANXA8, ANXA8L1, AOPEP, AP2B1, AP2S1, AP3B1, AP3D1, APCDD1, APH1A, APMAP, APOE, APP, APRT, AQP3, ARF1, ARF4, ARF5, ARF6, ARFGAP2, ARFGAP3, ARHGAP10, ARHGAP12, ARHGDIB, ARHGEF10, ARHGEF26, ARHGEF28, ARHGEF35, ARHGEF37, ARHGEF4, ARID1B, ARID4A, ARID4B, ARL2BP, ARL4A, ARL4D, ARL5B, ARL6IP1, ARL6IP5, ARL6IP6, ARMCX6, ARPC3, ARPC5, ARPC5L, ASH1L, ASPN, ATF1, ATF3, ATG101, ATG2A, ATOSB, ATOX1, ATP1A1, ATP1B1, ATP5F1C, ATP5F1D, ATP5F1E, ATP5IF1, ATP5MC1, ATP5MC3, ATP5ME, ATP5MF, ATP5MG, ATP5MJ, ATP5MK, ATP5PB, ATP5PD, ATP5PF, ATP5PO, ATP6AP1, ATP6AP2, ATP6V0A1, ATP6V0D1, ATRX, ATXN2, AUTS2, AVPI1, B2M, BAG1, BAG3, BAG6, BAIAP2, BAMBI, BAP1, BARX2, BASP1, BAZ1A, BBC3, BBLN, BCAM, BCL11B, BCL2L11, BCL6, BCL7B, BEX3, BICD2, BIRC3, BLCAP, BLOC1S4, BMAL1, BMP2, BNIP3L, BOC, BOD1, BOLA1, BOLA3, BRD3, BRMS1, BST2, BTF3, BTG1, BTG2, BTG3, BUD31, BZW2, C12orf57, C12orf75, C19orf33, C19orf53, C1QBP, C1QTNF12, C1R, C1S, C1orf21, C1orf52, C2orf69, C4orf46, C5orf24, C5orf46, C6orf132, C6orf47, C8orf33, C8orf82, C9orf78, CALD1, CALM1, CALM2, CALML3, CALML5, CAMK1D, CAPN1, CAPN2, CAPNS2, CAPZA1, CARD16, CARD18, CARD19, CARS1, CASP3, CASZ1, CAT, CAV1, CAV2, CAVIN1, CAVIN3, CBR1, CBR3, CBX3, CBX4, CBX6, CCDC174, CCDC186, CCDC25, CCDC3, CCDC59, CCDC82, CCL2, CCL20, CCL27, CCM2, CCN1, CCN2, CCND1, CCND3, CCNDBP1, CCNG2, CCNI, CCNL1, CCT3, CCT5, CD164, CD3D, CD44, CD52, CD55, CD59, CD63, CD74, CD83, CD9, CD99, CDA, CDC42EP4, CDC42SE2, CDCA4, CDIPT, CDK12, CDK13, CDK6, CDKN1A, CDKN1B, CDKN2AIP, CDKN2D, CDV3, CEBPA, CEBPB, CEBPD, CEBPZ, CELF2, CENPC, CENPH, CEP57, CES2, CETN3, CFAP20, CFAP298, CFAP410, CHCHD1, CHCHD5, CHD2, CHD7, CHL1, CHMP1B, CHMP2A, CHORDC1, CHP1, CHPT1, CHST12, CIART, CIMAP1B, CINP, CIRBP, CISD3, CITED2, CKB, CKLF, CLCA2, CLCA4, CLDN1, CLEC2A, CLIC1, CLIP1, CLK3, CLN8, CLP1, CLSTN1, CLTB, CLU, CMC2, CMPK1, CMSS1, CMTM6, CNBP, CNFN, CNOT1, CNOT12, CNOT6L, COA6, COBL, COBLL1, COL17A1, COL6A2, COL7A1, COMMD9, COMTD1, COPS9, COPZ2, COQ10B, COX14, COX17, COX20, COX4I1, COX5A, COX5B, COX6B1, COX6C, COX7A2, COX7B, COX7C, COX8A, COXFA4, COXFA4L2, CRABP2, CREB5, CREG1, CRIP1, CRIP2, CRK, CRY1, CRYAB, CRYBG3, CSKMT, CSNK1E, CSRNP1, CSRP2, CST3, CSTA, CSTB, CTBS, CTDSP1, CTDSP2, CTDSPL, CTNNAL1, CTNNBIP1, CTR9, CTSC, CTSD, CTSF, CTSK, CUL4A, CWC15, CXADR, CXCL1, CXCL14, CXCL2, CXXC1, CYB5A, CYB5R3, CYBA, CYBRD1, CYCS, CYP27A1, CYSRT1, DAAM1, DALRD3, DAPK3, DAPL1, DAPP1, DARS1, DAXX, DAZAP2, DBI, DBP, DCAF10, DCK, DCN, DCP1A, DDAH2, DDB1, DDIT4, DDR1, DDT, DDX1, DDX17, DDX18, DDX21, DDX24, DDX27, DDX3X, DDX46, DDX52, DDX60, DECR1, DEDD2, DEF8, DEFB1, DEGS1, DENR, DESI1, DEXI, DGCR2, DHRS3, DHRS4, DHRS7, DLL1, DLX2, DLX3, DMXL1, DNAJB1, DNAJB2, DNAJB6, DNAJB9, DNAJC15, DNAJC2, DNAJC4, DNAJC7, DNASE1L3, DNPH1, DOK4, DPM3, DPP7, DSC2, DSG3, DST, DTNBP1, DUSP1, DUSP10, DUSP14, DUSP2, DUSP5, DVL2, DYNC1I2, DYNLT1, DYNLT3, E2F4, EBP, EBPL, ECHDC3, ECRG4, EDF1, EDN1, EDN2, EEF1A1, EEF2, EEF2K, EEIG1, EFEMP1, EFNA1, EFNA3, EFNA4, EFNB1, EGFR, EGLN1, EGLN3, EGR1, EGR2, EHD1, EHD4, EHF, EIF1, EIF1AX, EIF2S2, EIF2S3, EIF3A, EIF3G, EIF3H, EIF3I, EIF3J, EIF3K, EIF3L, EIF4A2, EIF4A3, EIF4B, EIF4EBP1, EIF4G1, EIF4H, EIF5, EIF5B, ELAVL1, ELF3, ELL, ELOB, ELOVL4, EMC10, EMC2, EML2, EMP1, EMP2, ENOPH1, ENTPD1, EPHA2, EPHB3, EPHX3, EPOP, EPS8L2, EPSTI1, ERBB2, ERLIN1, ERRFI1, ETFDH, ETHE1, ETS2, EVA1C, EWSR1, EXOSC4, EXPH5, EZR, F12, FABP5, FAM107B, FAM110C, FAM174A, FAM174C, FAM3A, FAM89A, FASTK, FAU, FBLN1, FBXO2, FBXO21, FBXO25, FBXO27, FBXO3, FBXO32, FBXO7, FCGBP, FDPS, FGF7, FGFR1OP2, FHL2, FIS1, FJX1, FKBP4, FKBP5, FKBP8, FKBP9, FKBPL, FLNA, FLNB, FMN1, FN3KRP, FNBP1, FNIP1, FNIP2, FOS, FOSB, FOSL2, FOXN3, FOXO3, FRAT2, FSCN1, FST, FTH1, FTL, FUBP1, FUNDC2, FUOM, FUS, FXYD3, FXYD5, GABARAPL1, GABPB1, GADD45A, GADD45B, GADD45G, GALNT6, GAMT, GAPDH, GAS1, GAS2L1, GAS6, GATAD2A, GBP1, GBP6, GCNT2, GDPD2, GEM, GFOD1, GFUS, GGCT, GGNBP2, GIPC1, GJA1, GJB3, GJB6, GLCE, GLIPR1, GLRX3, GLS, GLUD1, GM2A, GMCL1, GMPR, GNA11, GNA13, GNAI1, GNB1, GNB2, GNL1, GNL2, GOLGA4, GOLGA5, GOLGB1, GORASP2, GOT2, GPBP1, GPC1, GPN3, GPNMB, GPR15LG, GPR87, GPRC5A, GPRC5C, GPSM2, GPX2, GPX4, GRB7, GRTP1, GSK3B, GSN, GSTA4, GSTO1, GSTP1, GTF2B, GTF2H3, GTF3A, GTF3C6, GUK1, H1-0, H1-10, H2AC20, H2AX, H2AZ1, H2AZ2, H3-3A, H3-3B, H4C3, HACL2, HADHB, HBEGF, HBP1, HBS1L, HCAR2, HCAR3, HDAC5, HDGF, HDHD5, HEBP2, HERC6, HERPUD1, HES2, HES4, HEXIM1, HEY1, HIBADH, HIC2, HIF1A, HIKESHI, HIP1, HK1, HLA-A, HLA-B, HLA-DMA, HLA-DMB, HLA-DPA1, HLA-DPB1, HLA-DQA1, HLA-DQA2, HLA-DQB1, HLA-DRA, HLA-DRB1, HLA-DRB5, HLA-E, HM13, HMCES, HMG20B, HMGB1, HMGB2, HMGN3, HMGN5, HNRNPA0, HNRNPA1L2, HNRNPDL, HNRNPF, HNRNPH1, HOPX, HOXA5, HOXA9, HOXC13, HPS1, HRH1, HSBP1, HSD17B1, HSD17B10, HSF2, HSP90AA1, HSP90AB1, HSPA1A, HSPA1B, HSPA2, HSPA5, HSPA6, HSPA8, HSPB1, HSPE1, HSPH1, HTRA1, HUWE1, ID1, ID2, ID3, ID4, IER2, IER3, IER5, IFFO2, IFI16, IFI27, IFI27L2, IFI30, IFI44, IFI44L, IFI6, IFIT1, IFIT3, IFITM3, IFRD1, IFT27, IGFL1, IGFL3, IGSF8, IL18, IL1R2, IL20, IL20RB, IL32, IL36G, IMP3, IMPA2, ING1, ING2, INKA1, INSR, INTS10, INTS6, IP6K2, IPMK, IPPK, IRF1, IRF2, IRF2BP2, IRF2BPL, IRF9, IRS2, IRX2, IRX3, IRX4, ISCU, ISG15, ISOC1, ISOC2, ITGA6, ITGB4, ITM2B, ITPA, ITPRIP, ITPRIPL2, IVNS1ABP, JADE1, JAG1, JAG2, JKAMP, JMJD6, JOSD2, JUN, JUNB, KAT5, KAT6B, KATNBL1, KCTD1, KCTD5, KDELR1, KDELR2, KDM6B, KDSR, KHDRBS1, KIF3A, KIF5B, KLC3, KLF10, KLF11, KLF13, KLF4, KLF5, KLF6, KLF9, KLHDC3, KLHL28, KLK11, KMT2E, KNOP1, KRCC1, KRT14, KRT15, KRT17, KRT2, KRT31, KRT5, KRT6A, KRT6B, KRT6C, KRT75, KRT80, KRTDAP, KYNU, LACTB, LAD1, LAMA3, LAMA5, LAMB3, LAMC2, LAMP1, LAMTOR2, LAMTOR5, LAP3, LAPTM4B, LARGE2, LASP1, LBH, LCORL, LCP1, LDHB, LEPROT, LEPROTL1, LGALS3, LGALS3BP, LGALS7B, LGALSL, LGMN, LIMK2, LITAF, LLPH, LMCD1, LMNA, LMO1, LMO4, LMO7, LONRF1, LPAR6, LRATD1, LRATD2, LRIF1, LRPAP1, LRRC41, LRRC8A, LRRFIP2, LSM12, LSM2, LSM3, LSM5, LSM7, LSP1, LSR, LSS, LTBP4, LUC7L2, LY6D, LY6E, LYPD3, LYST, LYZ, MAB21L4, MACF1, MAD1L1, MAF1, MAFB, MAFF, MAFG, MAGEH1, MAP1LC3B, MAP2K1, MAP2K3, MAP2K7, MAP3K13, MAP3K8, MAP7D1, MAPK1IP1L, MAPKAPK5, MAPRE1, MARCHF6, MARCKS, MARCKSL1, MARK2, MATN2, MAX, MAZ, MBNL2, MCC, MCL1, MCTS1, MCUB, MDK, MED26, MED30, MED8, MEF2A, MEGF9, MEPCE, MET, METAP2, METTL9, MFSD11, MFSD2A, MGAT1, MGMT, MGP, MGST3, MIA, MICA, MICOS10, MICOS13, MICU2, MID1IP1, MIDEAS, MINDY2, MITF, MKKS, MKNK2, MKRN1, MLEC, MLF2, MMAB, MMP14, MMP28, MOAP1, MOB2, MOB3B, MPP7, MPZL2, MRPL1, MRPL10, MRPL12, MRPL13, MRPL15, MRPL19, MRPL2, MRPL20, MRPL21, MRPL23, MRPL27, MRPL28, MRPL34, MRPL36, MRPL39, MRPL4, MRPL47, MRPL52, MRPL54, MRPS15, MRPS16, MRPS21, MSH6, MSL3, MSMO1, MSRB1, MT-ATP6, MT-CO1, MT-CO2, MT-CO3, MT-ND1, MT-ND2, MT-ND3, MT-ND6, MT1E, MT1X, MT2A, MTCH1, MTLN, MTPN, MTURN, MTX1, MUCL1, MX1, MXD1, MXI1, MXRA5, MYADM, MYC, MYCL, MYH9, MYL6, MYLIP, MYO1C, MYO9A, MZT2A, NAA10, NAA38, NAB1, NACA, NAP1L4, NARS1, NBL1, NCK1, NCOR1, NCOR2, NDE1, NDEL1, NDRG1, NDRG2, NDUFA1, NDUFA11, NDUFA13, NDUFA2, NDUFA3, NDUFA6, NDUFA8, NDUFAF2, NDUFAF8, NDUFB1, NDUFB10, NDUFB11, NDUFB2, NDUFB3, NDUFB4, NDUFB6, NDUFB7, NDUFB8, NDUFB9, NDUFC1, NDUFS5, NDUFS6, NDUFS8, NDUFV1, NDUFV2, NDUFV3, NECTIN2, NEDD4L, NEDD9, NEU1, NFIB, NFIC, NFIX, NFKB2, NFKBIA, NFKBIE, NFKBIZ, NHP2, NHSL1, NHSL3, NIBAN2, NINJ1, NME1, NME3, NMI, NMT1, NMU, NNAT, NOA1, NOL8, NOP10, NOP53, NOP58, NPM1, NQO2, NR1D1, NR1D2, NR1H2, NR3C1, NR4A1, NR4A2, NSD2, NSD3, NSUN2, NTRK2, NUCLEOLIN, NUDT2, NUDT4, NUMA1, NUP153, NXF1, OAS1, OAS3, OAZ1, OAZ2, OCIAD2, OGFR, OLFM2, ORAI1, ORAI3, ORMDL3, OS9, OSER1, OSGEP, OST4, OTUD1, OTULIN, OVOL1, OXR1, OXSR1, P3H2, P4HA2, P4HB, PA2G4, PABPC1, PABPC4, PACSIN2, PALS1, PAMR1, PARD3, PARD6G, PARK7, PARL, PARP14, PARP9, PARVA, PCDH7, PCF11, PCLAF, PCMT1, PCMTD1, PCNP, PCYOX1, PDCD11, PDCD5, PDCL3, PDE4DIP, PDIA4, PDK4, PDLIM2, PDLIM4, PDPK1, PDZK1IP1, PEBP1, PELI1, PER1, PER2, PER3, PERP, PET100, PFDN4, PFDN5, PFDN6, PFKL, PFKM, PFKP, PFN1, PGAM1, PGAP2, PGF, PGM1, PGP, PGRMC2, PHB1, PHF13, PHF3, PHLDA2, PHYHD1, PHYHIP, PI3, PIAS1, PIGT, PIK3CB, PIK3R1, PIM1, PIM2, PIM3, PIN4, PIP4P2, PITHD1, PKM, PKP1, PKP3, PLAU, PLCG2, PLD3, PLEC, PLEKHA1, PLEKHA3, PLEKHB2, PLEKHF1, PLEKHF2, PLEKHH3, PLIN2, PLK2, PLK3, PLLP, PLPP1, PLSCR1, PML, PNMA1, PNPLA2, PNRC1, POLE4, POLR2C, POLR2G, POLR2I, POLR2J, POLR2K, POLR2L, POLR3GL, POMP, PON2, POP4, POSTN, PPDPF, PPFIBP1, PPIA, PPIE, PPIF, PPM1B, PPM1D, PPP1CA, PPP1CC, PPP1R10, PPP1R13L, PPP1R14C, PPP1R15A, PPP2R1A, PPP2R3A, PPP2R3C, PPP2R5A, PPT1, PPTC7, PRCC, PRCP, PRDX1, PRDX2, PRDX3, PRDX5, PRELID3B, PRKCI, PRKCSH, PRKX, PRNP, PRP4K, PRPF6, PRR7, PRRC2B, PSAP, PSMA3, PSMA4, PSMA7, PSMB1, PSMB3, PSMB5, PSMB6, PSMB7, PSMB8, PSMB9, PSMC1, PSMD14, PSMD7, PSMD9, PSME1, PSME2, PTBP1, PTDSS1, PTGER4, PTGS1, PTK2, PTN, PTOV1, PTP4A1, PTPN14, PTPN6, PTPRA, PTPRE, PTPRF, PTPRZ1, PTRHD1, PTTG1, PUM2, PUM3, PYCARD, PYDC1, PYGB, QTRT1, RAB10, RAB21, RAB22A, RAB25, RAB2A, RAB40B, RAB40C, RAB5A, RAB9A, RAD21, RAD23A, RAD23B, RALGDS, RALY, RAN, RAP1A, RAP2B, RARS1, RASD1, RASSF10, RASSF7, RASSF9, RB1CC1, RBBP6, RBFA, RBL2, RBM14, RBM3, RBM39, RBM42, RBMS1, RBP1, RBX1, RCOR1, RDH14, REEP4, RELB, RELCH, RERG, REST, RETREG1, RETREG2, RETSAT, REXO2, RFK, RGCC, RGL2, RGMB, RGS14, RGS16, RGS2, RHCG, RHEB, RHOB, RHOBTB3, RHOC, RHOT2, RIC8A, RIN1, RING1, RIPK4, RLF, RND3, RNF11, RNF114, RNF126, RNF138, RNF144B, RNF152, RNF168, RNF181, RNF187, RNF24, RNF5, RNF7, RNF8, RNMT, RNPEP, RNPS1, ROBO1, ROCK2, ROMO1, RPA3, RPL10A, RPL11, RPL12, RPL15, RPL17, RPL18, RPL18A, RPL19, RPL22, RPL22L1, RPL23, RPL23A, RPL24, RPL26, RPL26L1, RPL27, RPL27A, RPL28, RPL29, RPL3, RPL30, RPL32, RPL34, RPL35, RPL35A, RPL36, RPL36A, RPL36AL, RPL37, RPL37A, RPL38, RPL39, RPL4, RPL41, RPL7, RPL7A, RPL7L1, RPL8, RPL9, RPLP1, RPLP2, RPS10, RPS11, RPS12, RPS14, RPS15, RPS15A, RPS16, RPS17, RPS18, RPS19, RPS2, RPS20, RPS21, RPS23, RPS24, RPS25, RPS26, RPS27, RPS27A, RPS28, RPS29, RPS3, RPS3A, RPS4X, RPS4Y1, RPS6, RPS6KA5, RPS7, RPS8, RPS9, RRAD, RRAGA, RRAGC, RRAGD, RRP15, RSL1D1, RSRP1, RTN3, RTN4, RTRAF, RUNX1, RUVBL1, S100A10, S100A11, S100A13, S100A14, S100A16, S100A2, S100A6, S100A7, S100A7A, S100A8, S100A9, SAA1, SACK1F, SAMHD1, SAP18, SARAF, SART1, SBDS, SBNO1, SBSN, SCAF4, SCCPDH, SCD, SCML1, SCPEP1, SDC2, SDC4, SDCBP, SDF4, SDHA, SDHD, SEC11C, SEC61G, SEC62, SECISBP2, SELENOH, SELENOS, SELENOW, SEMA4A, SEMA4B, SEMA5A, SEPTIN7, SEPTIN9, SERBP1, SERF2, SERGEF, SERPINA12, SERPINB1, SERPINB13, SERPINB2, SERPINB3, SERPINB4, SERPINB5, SERPINB7, SERTAD1, SERTAD3, SETD2, SF3A2, SF3B5, SF3B6, SFN, SGK1, SH3BGRL3, SH3D19, SH3GLB2, SH3RF2, SH3YL1, SHMT1, SHOC2, SIAH1, SIAH2, SIN3A, SINHCAF, SIRT7, SKA2, SLBP, SLC10A3, SLC1A5, SLC25A25, SLC25A3, SLC25A33, SLC25A36, SLC25A6, SLC29A1, SLC2A4RG, SLC31A2, SLC35B2, SLC39A1, SLC39A13, SLC3A2, SLC44A1, SLC66A3, SLC71A1, SLC7A1, SLCO3A1, SLIRP, SLMAP, SLX9, SMAD3, SMARCD1, SMC4, SMC5, SMDT1, SMG1, SMIM26, SMPD1, SNAI1, SNAI2, SNCA, SND1, SNRNP35, SNRNP70, SNRPB2, SNRPD1, SNRPD3, SNRPE, SNRPF, SNRPG, SNRPN, SNU13, SNW1, SNX21, SNX5, SNX6, SOCS3, SOCS6, SOD1, SON, SORBS3, SORD, SOWAHC, SOX9, SP3, SPAG7, SPAG9, SPARC, SPARCL1, SPECC1, SPEN, SPIN1, SPINK5, SPINT1, SPINT2, SPON2, SPOP, SPRR1B, SPRR2A, SPRR2D, SPRR2E, SPRY1, SPSB1, SPSB3, SPTBN1, SPTSSA, SQLE, SQOR, SQSTM1, SRA1, SREK1IP1, SRGN, SRP14, SRPK1, SRPK2, SRPX, SRSF10, SRSF2, SRSF5, SRSF9, SSBP1, SSBP2, SSBP3, SSR2, SSR4, SSU72, ST14, ST6GALNAC2, STAP2, STAT1, STAT3, STIM2, STK25, STMN1, STOM, STT3B, STUB1, STX11, STX4, STXBP2, SUB1, SUGT1, SUN1, SUN2, SURF1, SVIP, SWAP70, SYAP1, SYNCRIP, SYNE2, SYT8, SYTL1, TACC2, TACSTD2, TADA3, TAF11, TAF4B, TAF7, TALDO1, TAOK1, TARS1, TBC1D14, TBC1D4, TBCA, TBCC, TCEAL4, TCEAL9, TCF25, TCF7L2, TDG, TDRD3, TENT5A, TENT5B, TENT5C, TERF2IP, TEX9, TFAM, TFAP2A, TFAP2C, TFCP2L1, TFG, TFRC, TGFBI, TGIF1, TGS1, THAP11, THOC6, THOC7, THRA, THSD4, TIMM10, TIMM13, TIMM17A, TIMM44, TIMM50, TIMM8B, TIMP3, TINAGL1, TINCR, TIPARP, TKT, TLE1, TLE3, TLE5, TLK1, TLN1, TM7SF3, TMA16, TMA7, TMBIM1, TMBIM6, TMCO1, TMED2, TMED9, TMEM109, TMEM123, TMEM126A, TMEM128, TMEM147, TMEM167A, TMEM203, TMEM242, TMEM256, TMEM258, TMEM259, TMEM263, TMEM43, TMEM45A, TMEM50B, TMEM59, TMEM91, TMEM9B, TMSB10, TMSB4X, TMUB1, TMX1, TMX4, TNC, TNFAIP3, TNFRSF12A, TNFRSF14, TNFRSF19, TNFRSF21, TNFSF10, TNS4, TOB1, TOB2, TOLLIP, TOP2A, TOP2B, TPM1, TPPP3, TPT1, TRA2A, TRA2B, TRAF4, TRAF7, TRAK1, TRAPPC12, TRAPPC4, TRAPPC6A, TRIB1, TRIM16, TRIM22, TRIM47, TRIP10, TRIP6, TRIR, TRMT10C, TRMT6, TRPM4, TSC22D1, TSC22D2, TSC22D3, TSC22D4, TSG101, TSHZ2, TSLIG2, TSPAN13, TSPO, TSPYL2, TSTD1, TTC9C, TUBA1A, TUBA1B, TUBA4A, TUBB, TUBB2A, TUBB4B, TUFT1, TXN, TXNDC12, TXNDC17, TXNIP, TXNL4A, TYMP, TYSND1, U2AF1, U2SURP, UACA, UAP1, UBA3, UBA52, UBA6, UBAC2, UBAP1, UBC, UBE2D1, UBE2E3, UBE2G1, UBE2J1, UBE2J2, UBE2L3, UBE2L6, UBE4B, UBL3, UBL5, UBLCP1, UBN1, UBR4, UBR5, UBXN1, UCHL3, UGCG, UGDH, UGP2, UPF2, UPF3A, UQCC2, UQCC5, UQCR10, UQCR11, UQCRB, UQCRH, UQCRQ, USF2, UTRN, UXT, VAMP2, VASP, VCPKMT, VDAC1, VDAC2, VGLL4, VIM, VMA22, VPS26B, VPS37B, VPS51, VSIR, VSNL1, WBP2, WDR1, WDR12, WDR13, WDR43, WDR47, WDR59, WEE1, WIPF2, WIPI2, WNK1, WNT10A, WNT16, WNT2B, WNT7B, WSB1, XAF1, XRN2, YBEY, YBX3, YPEL3, YWHAB, YWHAE, YWHAH, YWHAZ, YY1, ZBED1, ZBED2, ZBTB11, ZBTB16, ZBTB43, ZBTB7A, ZBTB7B, ZC3H12A, ZC3H15, ZC3HAV1, ZCCHC9, ZCRB1, ZDHHC3, ZFAND2A, ZFAND5, ZFP36, ZFP36L1, ZFP36L2, ZFYVE21, ZMAT2, ZMAT3, ZMYM4, ZMYM5, ZNF217, ZNF273, ZNF296, ZNF44, ZNF503, ZNF57, ZNF574, ZNF593, ZNF622, ZNF703, ZNF791, ZNG1A, ZNHIT1, ZRANB1, ZRANB2

Column: NIHMS1516330-supplement-8.xlsx-TvP_-_granular-Unnamed_0
Caption: anatomic sites, utilizing differential gene expression analysis (Figure 5; Experimental Procedures; Tables S5 and **S6**)
Genes (653): AACS, ABHD17A, ACTR1B, ACVR2A, ADD3, ADGRF4, ADGRG1, ADIRF, AFDN, AGTRAP, AHNAK, AHNAK2, AHR, AIG1, AKR1B10, ALAD, ALDH3A2, ALDOA, ALOX15B, AMOTL1, ANGPTL4, ANKRD35, ANXA11, ANXA8, AP1B1, APEX1, APH1A, APOE, APOL6, APP, ARHGEF26, ARHGEF35, ARL6IP5, ASAH1, ASXL1, ATF3, ATG101, ATP2A2, ATP5ME, AUTS2, AVPI1, BAG1, BBC3, BCL3, BCL7C, BICD2, BLOC1S1, BNIPL, BRCC3, BSPRY, BTG1, BUD23, C1orf21, C5orf46, C6orf132, C6orf62, CA2, CALM2, CALML3, CARD16, CARHSP1, CAST, CBX4, CCDC12, CCDC186, CCNG2, CCNI, CCSER2, CCT3, CD24, CD36, CD68, CD74, CD99, CDC37L1, CDV3, CEBPA, CEP350, CERS4, CERS6, CFAP20, CFAP251, CFAP45, CFDP1, CFLAR, CGGBP1, CHI3L1, CHI3L2, CHMP1B, CHP2, CIRBP, CISD1, CITED2, CKMT1B, CLDN1, CLEC2A, CLEC7A, CLIC1, CLIP1, CLPTM1, CLTB, CMTM6, CNOT2, COBLL1, CORO1C, COXFA4, CRIP2, CRYAB, CRYBG3, CRYZ, CSDE1, CSNK2B, CSRNP1, CST3, CSTB, CTDSPL, CTNNBIP1, CTSD, CXXC1, CYB561A3, DBI, DBP, DCAF10, DDA1, DDIT3, DEFB4A, DEGS1, DGAT2, DHCR24, DLGAP4, DMKN, DNAJB2, DNAJC19, DNMT1, DOK4, DONSON, DSC2, DSG3, DUOXA1, DYNLRB1, EEF1A1, EEF1B2, EEF2K, EFNA1, EFNA3, EGR3, EHD1, EHF, EIF1, EIF3F, EIF3H, EIF3J, EIF4EBP2, EIF4G2, EIF4H, EIF5A, EMB, EML2, EMP1, EMP2, ENO1, EPB41, EPHB3, EPPK1, EPS8L1, ERBIN, ERN1, ETV3, EVPL, F2R, F3, FABP5, FAM110A, FAM174A, FASN, FBRS, FBXO3, FBXO33, FBXW5, FDPS, FDX1, FGFR3, FHL1, FHL3, FIS1, FNBP1, FOSB, FOXN3, FXYD3, GABARAPL2, GALNT1, GALNT6, GAN, GAPDH, GAS6, GAS7, GATA3, GATAD2B, GGCT, GGH, GJB2, GJB3, GJB5, GJB6, GLO1, GNB4, GNG12, GOLGA4, GOLGA7, GPR15LG, GPR87, GPT2, GPX3, GRHL3, GSDMC, GSN, GSTP1, GUK1, H1-0, H2AZ1, H3-3A, H4C3, HCAR2, HDAC5, HDLBP, HEBP2, HERC6, HEXIM1, HLA-A, HLA-C, HLA-DRA, HLA-DRB5, HMG20B, HMGA1, HOPX, HSBP1L1, HSD17B1, HSDL2, HSPA2, HSPB8, HSPH1, HUWE1, ID4, IER5, IFFO2, IFI27, IFI44, IFI44L, IFI6, IFITM2, IFITM3, IFNAR1, IGBP1, IGFL2, IK, IL17RE, IL20RB, IL34, IL36G, INAVA, IRF2BP2, IRF2BPL, IRF7, ITPRID2, JAK1, JTB, JUND, KCTD20, KDSR, KIAA0930, KIF21A, KLF4, KLK1, KLK10, KMT2A, KMT2E, KPLCE, KPNA4, KRT1, KRT14, KRT16, KRT5, KRT6A, KRT6C, KRT77, KRT80, KRT9, LAGE3, LAMTOR1, LAMTOR4, LAPTM4B, LARS1, LCE1C, LCP1, LDHA, LGALS3BP, LGALS7, LGALSL, LIMCH1, LMAN1, LRG1, LRP10, LRRC8A, LRRFIP2, LSM10, LSM14A, LSM3, LSP1, LY6D, LY6E, LY6G6C, LYPD6B, LYPLA1, LYRM1, MAB21L4, MACF1, MAD1L1, MAFF, MAL2, MALL, MAP1LC3B, MAP2K3, MAP3K2, MARK2, MAX, MCUR1, MED26, MFSD2A, MGAT1, MIDN, MKNK2, MLEC, MLXIP, MMP24OS, MOB2, MOSPD3, MPP7, MPZL2, MRPL37, MRPS21, MT-ATP6, MT-CO3, MT-ND1, MT-ND2, MT-ND3, MT-ND5, MT1X, MTCH1, MTHFD1, MX1, MXI1, MYCBP2, MYH14, MYO5A, MZT2A, NACA, NAMPT, NBL1, NCCRP1, NCOA4, NCOR1, NDFIP2, NDUFB1, NDUFB4, NDUFC1, NDUFC2, NDUFS7, NECTIN2, NECTIN4, NEDD8, NEFM, NFIB, NFIX, NFKBID, NHSL1, NHSL3, NIBAN2, NINJ1, NIPAL1, NIPBL, NME3, NMI, NOP10, NOP53, NOP56, NPM1, NR1D1, NR4A1, NRARP, NRDC, NSD3, NUAK1, NUFIP2, NUPR1, NXT1, OAS1, OAS3, OAZ1, ODF2L, OPA1, OPTN, ORAI1, OSBPL8, OVOL1, P2RX7, PABPC1, PAPOLA, PARD3, PAXBP1, PCF11, PCGF5, PCYT1A, PDLIM2, PEA15, PFDN2, PFDN5, PFN1, PGRMC2, PHLDA1, PHLDA3, PHYHD1, PI3, PIGC, PIM1, PKM, PLBD1, PLCG2, PLEC, PLEKHA5, PLK3, PLLP, PLS3, PML, PNP, POF1B, POSTN, POU2F3, POU3F1, PPDPF, PPL, PPM1A, PPP1R14C, PPP1R15B, PPP4R3B, PRKX, PRXL2A, PSMA7, PTGR1, PTMA, PTPN11, PTRH1, PURA, PYCARD, RAB31, RAB4A, RABGAP1L, RACK1, RAD23B, RAI14, RAPGEFL1, RB1CC1, RBCK1, RBM28, RBMS1, RCAN3, REEP3, REST, RGMB, RHBDL2, RHCG, RHOB, RHOBTB3, RHOV, RNF145, RNF39, RNF7, RNH1, RNPS1, RPL10, RPL10A, RPL13, RPL13A, RPL15, RPL17, RPL18, RPL21, RPL22L1, RPL23A, RPL24, RPL26, RPL27, RPL27A, RPL30, RPL31, RPL34, RPL41, RPL6, RPL7, RPL7A, RPL8, RPL9, RPLP1, RPS10, RPS12, RPS13, RPS14, RPS15A, RPS17, RPS18, RPS20, RPS25, RPS26, RPS27A, RPS27L, RPS3, RPS3A, RPS4X, RPS5, RPS6, RPS6KB1, RPS7, RPS8, RPS9, RTN4, RXRA, S100A11, S100A2, S100A6, S100A7, S100A7A, S100A8, S100A9, SBDS, SBSN, SCAPER, SCARB1, SCEL, SCP2, SDC1, SDF2, SEL1L, SELENOF, SERF2, SERINC5, SERPINA12, SERPINB13, SERPINB3, SERPINB4, SERPINB7, SERTAD1, SET, SF3B5, SH3GL1, SH3KBP1, SH3YL1, SKI, SKIL, SLC25A39, SLC25A6, SOD2, SORD, SPARC, SPATS2L, SPINK5, SPINT2, SPRR1B, SPRR2A, SPRR2D, SPRR2E, SPTAN1, SPTBN1, SPTLC2, SRGAP2C, SRSF5, STUB1, SUMO1, SUMO2, SUPT6H, SVIP, SYNE1, SYTL1, TAF7, TAX1BP1, TCEA1, TCEAL1, TCEAL4, TCEAL9, TCN1, TFAP2C, TGM1, THRA, TINCR, TJP2, TMCO1, TMEM14C, TMEM219, TMEM43, TMEM79, TMSB10, TMSB4X, TNFSF10, TNKS2, TNNT1, TP53BP2, TPBG, TPP1, TPT1, TRIM28, TRIP11, TSC22D3, TSC22D4, TSPAN14, TSPYL1, TSTD1, TTC3, TUBA1C, TXNIP, TXNL4A, TYMP, UAP1, UBAP2, UBE2B, UBE4B, UBR4, UBTD1, UBXN7, UFC1, UGP2, UQCC4, UQCR11, USP1, USP7, UTRN, VAT1, VMA22, VPS51, VSIR, WDR26, WDR47, WFDC5, WIPF2, WNK1, XAF1, YBX3, YIPF2, YIPF5, ZFAND5, ZFP36L1, ZFTRAF1, ZFYVE21, ZNF32, ZNF706, ZNF830
